Paper: PMC3913740
Gene lists read by software from the paper's tables and supplementary files (Rummagene). Names were converted to human gene symbols, whatever the organism studied; row order is not kept.

Column: pone.0088018.s006.docx-0-Table_S4_Top_20_genes_in_SPFs_compared_with_SMFs_3
Caption: myofibroblastic differentiation of FLI1 and NOX4 were also found in the top 20 genes (**Table S4**)  Top 20 genes in SPFs compared with SMFs.(DOCX)  Click here for additional data file
Genes (19): CHI3L1, COMP, DSP, FLI1, HOXC6, KRT18, MFAP5, MGP, NOX4, PRAG1, PRR15, RGS4, SCRG1, SERTAD4, SFRP2, ST3GAL6, TACSTD2, TSPAN8, WT1

Column: pone.0088018.s008.docx-0-Table_S6_Top_20_upregulated_genes_in_SPFs_with_cancer_cell-conditioned_medium_CCCM_stimulation_compared_with_SMFs_with_CCCM_stimulation_3
Caption: in the presence of CCCM stimulation; however, there were some differences (Figure 3D–E, Table S5–**6**)  Top 20 upregulated genes in SPFs with cancer cell-conditioned medium (CCCM) stimulation compared with SMFs with CCCM stimulation.(DOCX)  Click here for additional data file
Genes (19): ANKRD1, ANKRD37, CHI3L1, COMP, DSP, HOXC6, KRT18, MEGF6, MFAP5, MGP, NOX4, NRXN3, PPP1R14A, RGS4, SCRG1, SERTAD4, SORBS2, TSPAN8, WT1
